Paper: PMC6833211
Source: Rummagene, which extracts columns of genes from supplementary tables. Genes are given as human symbols even where the study used another organism, and not in the table's order.

Column: 12885_2019_6260_MOESM3_ESM.docx-4-Unnamed_0
Caption: online public database evaluating the effect of 54,675 genes on patient clinical outcomes, using 10,29**3**  Additional file 3: Table S1. Datasets used for the analysis. Table S2. SPAG5 expression in all breast cancer patients with different subtypes. Table S3. The comparison of gene expression level using Mann-Whitney U test or Kruskal-Wallis test. Table S4. The comparison and correlation of SPAG5 with other markers of progression in assessing independent value. Table S5. Subgroup analyses of SPAG5 gene in association with RFS in ER+/- breast cancer subtype
Genes (5): SPAG5, TOP2A, BUB1, TP53, PCNA

Column: 12885_2019_6260_MOESM3_ESM.docx-5-Unnamed_0
Genes (6): AURKA, TOP2A, PCNA, BUB1, TP53, BIRC5
